Paper: PMC8253785
Source: Rummagene, which extracts columns of genes from supplementary tables. Genes are given as human symbols even where the study used another organism, and not in the table's order.

Column: 42003_2021_2278_MOESM4_ESM.xlsx-Supplementary_Table_to_Fig_2d-Gene_Name; 42003_2021_2278_MOESM4_ESM.xlsx-Supplementary_Table_to_Fig_2d-ENSG
Caption: Indeed, in trisomic cells, we observed increased levels of the downstream kinase TBK1 and p-TBK1–S17**2**  Supplementary Data 2
Genes (15): AHNAK, SDC4, ISG15, NFKB2, IFIT2, B4GALT1, NFKB1, GFPT2, IFIT1, REL, PLCG2, TNIP1, NR3C1, TNFAIP2, IFIT3

Column: 42003_2021_2278_MOESM6_ESM.xlsx-Supplementary_Table_SF4_heatmap-Gene_Name
Caption: 21 gene composition, although many of the upregulated genes are not located on this chromosome**4**  Supplementary Data 4
Genes (21): IFI27, OAS1, HERC6, MX1, RSAD2, MX2, APP, IFITM1, IDO1, MYH6, IFI44L, OAS2, TMEM50B, IFIT2, IL1A, BST2, ISG15, TBX1, CMPK2, TNFSF10, IFI6

Column: 42003_2021_2278_MOESM6_ESM.xlsx-Supplementary_Table_SF4_heatmap-ENSG
Caption: 21 gene composition, although many of the upregulated genes are not located on this chromosome**4**  Supplementary Data 4
Genes (20): MX2, OAS1, RSAD2, IL1A, TMEM50B, CMPK2, IDO1, IFI44L, HERC6, IFIT2, IFITM1, IFI27, MX1, BST2, APP, TNFSF10, IFI6, OAS2, ISG15, TBX1

Column: 42003_2021_2278_MOESM3_ESM.xlsx-Supplement_to_Figure_1a-Gene_Name; 42003_2021_2278_MOESM3_ESM.xlsx-Supplement_to_Figure_1a-ENSG
Caption: Previously, we established isogenic series of human cell lines derived from HCT**1**  Supplementary Data 1
Genes (19): VPS8, UVRAG, VPS11, ATG9B, MAP1LC3B, SQSTM1, ATP6V1H, CTSA, CTSD, LAMP1, ATP6V1D, MCOLN1, CTSB, ATP6V0E1, CTSF, VPS18, ATP6V0D2, WIPI1, CLCN7

Column: 42003_2021_2278_MOESM3_ESM.xlsx-Supplement_to_Figure_1b-Gene_Name
Caption: Previously, we established isogenic series of human cell lines derived from HCT**1**  Supplementary Data 1
Genes (12): VPS11, ATP6V1H, CTSB, CTSD, LAMP1, VPS18, SQSTM1, ATP6V1D, CLCN7, VPS8, CTSA, MAP1LC3B

Column: 42003_2021_2278_MOESM3_ESM.xlsx-Supplement_to_Figure_1b-ENSG
Caption: Previously, we established isogenic series of human cell lines derived from HCT**1**  Supplementary Data 1
Genes (11): VPS11, CTSA, ATP6V1H, LAMP1, CTSB, SQSTM1, ATP6V1D, VPS8, CLCN7, VPS18, CTSD
